Paper: PMC3352055
Gene lists read by software from the paper's tables and supplementary files (Rummagene). Names were converted to human gene symbols, whatever the organism studied; row order is not kept.

Column: 2040-2392-3-2.nxml--Gene_locus
Caption: A total of **2**  Taqman case/control confirmation set dataOXTRaABATNRXN1-probeANRXN1-probeBSLC38A3JAKMIP1NLGN4Y
Genes (54): GABRB1, ALDH9A1, NLGN1, GABRA3, GABRQ, GABRD, MBD1, ALDH5A1, GABRA1, GABARAPL2, SHANK3, ZDHHC7, GABRE, FOXP2, GABRG1, SV2A, GABBR1, NLGN3, SLC6A1, BDNF, SLC6A7, NRXN2, ZDHHC3, GAD1, GABARAPL1, DBI, GABRA4, GABRR3, MECP2, SLC12A5, MBD3, NRXN3, NRXN1, GABBR2, NLGN2, MBD2, GABRB2, CD38, GABRA2, SLC6A11, GABRP, GABRG2, MBD4, SLC32A1, JAKMIP1, ABAT, OXT, OXTR, GABARAP, CNTNAP2, GABRA6, EN2, GAD2, SLC38A3

Column: 2040-2392-3-2.nxml--LOCUS
Caption: A total of **2**  Taqman case/control confirmation set dataOXTRaABATNRXN1-probeANRXN1-probeBSLC38A3JAKMIP1NLGN4Y
Genes (5): JAKMIP1, SLC38A3, NLGN4Y, OXTR, ABAT

Column: 2040-2392-3-2-S6.XLSX-SupplementalTable5-Unnamed_1
Caption: available phenotypic and medical characteristics for the individuals examined is provided in Additional file **6**  Additional file 6Table S5  Click here for file
Genes (5): NLGN4Y, OXTR, JAKMIP1, ABAT, NRXN1

Column: 2040-2392-3-2-S3.XLSX-Sheet2-Unnamed_1
Caption: using TaqMan chemistry (a full list of target locations are provided in Additional file **3**)  Additional file 3Table S3. Validation Targets  Click here for file
Genes (23): MBD4, GABRB2, CNTNAP2, ZDHHC3, SV2A, NRXN3, OXT, ABAT, ALDH9A1, DBI, OXTR, NLGN4X, ZDHHC7, SLC38A3, NLGN2, GABARAP, ALDH5A1, JAKMIP1, SLC12A5, SHANK3, NRXN2, GABBR1, NRXN1
